Paper: PMC8870306
Source: Rummagene, which extracts columns of genes from supplementary tables. Genes are given as human symbols even where the study used another organism, and not in the table's order.

Column: cancers-14-00934.nxml--Unnamed_1
Caption: mRNA dataset, and 22 target genes from the CNA dataset separately, as shown in **Table 3**  Target genes in three datasetsGeneRRM2QSOX1ABLIM2SORBS2PDSS1GANCENPP2OTUD6BMTBPCENPH
Genes (15): SCNN1D, NOD2, CD3G, MUC2, LOXL2, MACF1, RAD21, UGT2B7, PXK, CDCA5, MED30, IL17RB, SLC5A10, ZNF311, CENPA

Column: cancers-14-00934.nxml--Unnamed_3
Caption: mRNA dataset, and 22 target genes from the CNA dataset separately, as shown in **Table 3**  Target genes in three datasetsGeneRRM2QSOX1ABLIM2SORBS2PDSS1GANCENPP2OTUD6BMTBPCENPH
Genes (14): IGSF22, UCP1, SLC35A2, EIF3H, SLC25A13, CCDC74A, NXPH4, EXT1, MRPS7, EIF3E, COLGALT1, TUBA3C, RRP7A, COLEC10

Column: cancers-14-00934.nxml--Unnamed_5
Caption: mRNA dataset, and 22 target genes from the CNA dataset separately, as shown in **Table 3**  Target genes in three datasetsGeneRRM2QSOX1ABLIM2SORBS2PDSS1GANCENPP2OTUD6BMTBPCENPH
Genes (16): SEMA3B, CSMD3, MAL2, RRP7A, OXR1, ORC6, ZIC2, ZNF18, IQCH, TCN1, PIGV, TMEM191C, NDRG1, BOLA2B, DPEP1, KIF16B

Column: cancers-14-00934.nxml--Unnamed_7
Caption: mRNA dataset, and 22 target genes from the CNA dataset separately, as shown in **Table 3**  Target genes in three datasetsGeneRRM2QSOX1ABLIM2SORBS2PDSS1GANCENPP2OTUD6BMTBPCENPH
Genes (10): MTBP, GANC, RRM2, QSOX1, SORBS2, ENPP2, OTUD6B, ABLIM2, CENPH, PDSS1
